Source: Rummagene, which extracts columns of genes from supplementary tables. Genes are given as human symbols even where the study used another organism, and not in the table's order.

Genes (6): RUNX3, GRK4, GRIA4, ZNF550, CAVIN2, ABL1
Column: 1753-6561-5-S9-S95.nxml--Additive_model_Beagle
Caption: A summary of the results from these tests is shown in Table 3. Table **4**  Genes found by each analysis approachDominant model (no phase)FLT1*SLC2A13PSKH2LIMK2JAK1VNN1*RARB*SIRT1*GCKR*TXNL1OR5B2MAFPCDHGB2

Genes (7): ICAM4, GLP2R, GOLGA1, TXNL1, HPDL, GRIA4, SLC2A13
Column: 1753-6561-5-S9-S95.nxml--Dominant_model_no_phase

Genes (9): ZNF502, B4GALT6, KRT9, GRIA4, SLC22A1, CAVIN2, TRPV6, ABL1, HNRNPUL1
Column: 1753-6561-5-S9-S95.nxml--Unnamed_5

Genes (9): MAF, PCDHGB2, MAP3K12, PATE1, TRPV6, TXNL1, SLC2A13, JAK1, OR5B2
Column: 1753-6561-5-S9-S95.nxml--Unnamed_4

Genes (8): JAK1, SLC2A13, PSKH2, PCDHGB2, OR5B2, MAF, LIMK2, TXNL1
Column: 1753-6561-5-S9-S95.nxml--Unnamed_6

Paper: PMC3287937
